Paper: PMC10953500
Source: Rummagene, which extracts columns of genes from supplementary tables. Genes are given as human symbols even where the study used another organism, and not in the table's order.

Column: DataSheet1.PDF-2-GuideSequence_5_-3_5_PAM
Genes (6): BAG6 C6orf47 CLIC1 GPANK1 MSH5 PRB3
